Paper: PMC12226805
Source: Rummagene, which extracts columns of genes from supplementary tables. Genes are given as human symbols even where the study used another organism, and not in the table's order.

Column: NIHMS2090446-supplement-Supplementary_tables.xlsx-Table_S2-Unnamed_26
Genes (986): IKZF3, KAT2A, CORO1B, GRB10, ZFTA, LAIR2, CLIC5, ATXN7L3, TTYH3, ANKLE1, CORO2A, YJU2, HK1, SNRPN, GLUD1, TNIP1, TMEM154, SLC7A1, PIF1, RNF115, SLIT2, BIK, AIF1, CAVIN3, SAFB, HEBP1, RFX5, PRF1, TRAT1, GFOD1, CSMD3, DAZL, CCDC102A, KLHL22, SPRY1, CARMIL1, HMGA2, WDR43, LGALS3BP, ZSCAN25, HAVCR2, SACM1L, EFHB, CKAP4, LONP1, ROBO1, PRKCB, DDI2, PLAAT3, ITPRIPL1, CHTF18, TSPAN3, LMO7, YAP1, NEK6, POLR3E, BTLA, POU2F1, MTM1, FBXO41, CLDN15, SMG5, GYS1, TFPI, IPO5, SAMD1, SNRNP200, IL6R, TCOF1, CCDC71L, PLOD1, SEMA3E, RCN2, AMFR, TLN1, FOXP4, TLE3, NCKAP1, FAM13A, HIC1, CHRNA6, SPIB, SF3B3, CYFIP2, RFTN2, ZNF286A, TAB1, KDM1A, FAP, LRRC69, PARVG, DYNC1I1, ZNF827, ZC2HC1A, LRP12, FAM124B, AHCYL1, HENMT1, IL18R1, RTKN2, METTL16, RAB12, LRRFIP1, HCN1, BIVM, GPD2, TLE4, ATAD1, IL22, SF3B2, GKAP1, BATF3, CD74, SUPV3L1, PMM2, PRSS12, PINX1, NDUFA9, TIAM1, CAMKK2, FBRS, IL21, NT5E, EFNA5, BMPR1B, PDCD11, FSD1, IL24, PTCD3, MGAT3, ATP2A2, TP53I11, ZYG11B, PRRG3, NEBL, DVL2, MAP3K21, HPDL, TAF4B, ZC3H7B, RUNX3, RRH, PIP5K1B, LGI2, AP5B1, AQP4, SNTG1, CD96, EIF5AL1, GEMIN4, LMO3, UCHL1, E2F1, PARP9, BEND5, ASB6, QPCTL, LIX1, UAP1L1, GMCL1, LETM1, HCFC1R1, MYH1, CD8A, RNF220, SIRT2, PCDH15, POU6F2, NPIPB4, TP63, HGH1, APOBR, DNMT3A, PILRB, GNLY, MEI1, ELMO2, SRD5A3, SENP3, SLC25A15, VASP, PLPPR5, PABPC4, WDR36, SEH1L, CHPF2, SRP68, TMEM200A, NUCB2, VAX1, TPD52, NME4, IARS1, ACTBL2, DYNLRB1, MYBBP1A, ARRB2, HOPX, SLC10A3, ARPC1A, CD8B, AEBP1, JAML, NAT10, TLR6, UNC45A, LARP1, DHX37, E2F2, ETF1, PTPA, SUDS3, KCNH7, LTA, TNFRSF1B, CDH18, SAMD10, PDZRN4, PDGFA, ABAT, MARK2, JTB, ANTXR2, EIF4A1, SANBR, CAPN10, PA2G4, HMGA1, FZD1, TNFSF8, FIZ1, PMF1, IL15, BOP1, PRKD3, NELL2, USP36, NUCKS1, LPAR1, CNN3, CTSB, COL1A2, DBH, NUDT6, HIPK2, HVCN1, SGSH, ACSL1, BLTP2, NKG7, UNC13D, RNASET2, TPST2, TBC1D4, NECTIN3, CCDC122, GRK3, NOL6, GRM5, ADAP1, FCHO2, MAP2K7, DISC1, CHN1, PWWP2B, RIMS2, ADGRE1, BMS1, SLC28A3, SLC25A4, DENND1C, PTPRM, ALDH1A1, DCP1A, MGAM, AHCY, GATAD1, EPHX2, CRTAM, GPR35, XCL2, COLGALT1, ELAPOR2, AKAP1, F9, XRCC1, FHL3, AKR1C3, NDUFB8, CALHM6, TMA7B, PHACTR4, RASSF5, AMPD3, EREG, IL2, SLC39A8, EFHC1, QARS1, LRRK2, GNPTAB, SART1, ACTN4, TSPAN7, TNFAIP2, ELL, SPOPL, ZFR, ZFYVE27, AKT2, HNRNPA0, IRAK1, MICOS10, PRMT2IP, MYCBP2, ASB3, NDUFC2, GABRB1, HSD11B1, CD55, VAC14, GPR183, PAQR7, STAMBPL1, FAR2, SETD5, PLEKHG1, ADGRG5, HEBP2, LAYN, SLC66A2, TDRD7, NAT14, TEX10, ANAPC5, ACLY, PDHA2, LXN, DOCK2, SPIN1, SNN, NAMPT, TMX1, TSHZ2, TCEAL9, NOL8, EIF2B5, DLG3, FGA, IGSF9B, RASAL3, PDE4A, ACSL5, OLFM3, L3MBTL2, FN1, RHOT2, CD28, ZNF22, SGCB, MBD3, PELP1, DAPP1, UROD, NPLOC4, EYS, ANKRD13B, KHSRP, RBFA, COQ7, DMWD, PPP1R9B, MED13L, TMPRSS15, SLC15A2, DDB1, C1orf162, COL6A1, GGA1, S100Z, PPP6R1, NUP188, HMGXB3, CDH9, ZNF302, RCAN2, PDP2, IL23A, TC2N, ZFP2, NPRL3, TTLL12, SLC2A8, IPO13, LHX6, HPGDS, GNB1L, DCTN1, RAB5C, PARP1, DENND6B, TBC1D25, A1CF, MVB12B, OR51L1, PSMD1, CAD, PHLDA1, KPNA6, EBF2, REV1, TULP3, ODF2, CXCL14, CD160, ARMC6, SART3, TNFSF9, AAMDC, FRY, NQO1, CCL20, ANKRD50, FTSJ3, GGA2, POLR2I, TRIM8, MAP3K11, OR10Z1, SFXN1, NME1, ATP5ME, GTF3C1, LRRC61, C12orf75, CST7, ZC3H18, GZMM, IL17A, TNIK, CPSF4, ZNF324, SUPT6H, KRABD5, CD40LG, G6PD, RNF217, ESYT1, GADL1, ADIPOR2, DCAF1, PTPN11, CNP, SPRED2, GARS1, SPOP, PTMS, ANO5, GEMIN5, POLR1E, USP11, HMSD, UBE2O, HNRNPL, NCBP3, CYB5R2, CXCL13, NAF1, HELLS, MARCHF3, TYR, APP, SOD2, TSC22D4, SLC26A3, BLMH, NFRKB, SELL, IKZF2, PAQR5, CBLN2, CCDC28B, FUCA2, SLC2A6, TMT1A, PPAT, NUP160, SAPCD2, VSIG10L, ANXA1, CD4, PRPF19, POLR3D, RBM19, ITM2C, RUNDC1, PDE7B, RSAD1, CTSL, COQ10A, BIN1, FGFBP2, SEMA4D, NPTX1, TYK2, SLC26A6, XYLT2, PABPC1L, PPP4R3B, MED1, TMEM214, SNCAIP, GSTM3, TTC24, KLHL25, ERCC3, PPRC1, POLRMT, PCLAF, CSRNP3, SMARCA4, EXTL2, PIR, XPO1, ISY1, MEF2D, CRIM1, VDR, ABI3, SPOCK3, CTSW, CD320, FOXRED1, HYCC2, LRRN3, SLAMF7, UBAP2L, GOLIM4, MFGE8, CMIP, AGO1, TGFB2, ZBTB7B, PDLIM7, SNTB1, TAGAP, CDC42EP3, COL11A1, SF3A2, YKT6, PIK3CD, PGGHG, USP44, KCTD8, SGF29, SLC22A15, SH3BP2, PRKAR1B, PRELID2, ALDH1B1, IFIT2, SMUG1, ST3GAL1, ALDH18A1, PRKG2, TRPS1, BAZ2B, RAMP1, LMO4, VPS16, AXIN1, ADAT2, NCAPH2, EFTUD2, RRP1B, ZNF737, DCLK1, FMNL2, XCL1, MS4A6A, NUP93, MAPKAPK3, TMEM229B, SIPA1, DELE1, ADGRE5, DKC1, TRPC1, GPATCH8, AP1M1, COL19A1, DCAF17, KIF21B, WDR3, SLC50A1, CS, TARBP2, FASTKD3, GNGT2, CFAP298, ITPKB, IGSF8, TXLNA, OR4K2, PRCP, ARG2, PTGFR, ATP6V1E2, IGFBP2, CASC3, OR4Q2, NMB, MLLT11, OR8D1, SLCO4A1, MTF1, ABRAXAS1, ABCA10, TBC1D10C, SAMD4B, SLC38A11, SLC35A4, CHD4, ARGFX, NEGR1, IL9, POLR1B, BKGD, DCDC1, PXK, SSBP3, ARHGAP30, IKZF4, MMP10, G0S2, ZPLD1, SMPD2, BEX3, CPAP, LAG3, HS3ST1, FPGS, DGKD, GABRR3, TMEM268, NCOA1, PRCC, DGKB, IVD, PNPT1, IGSF11, FLRT3, ECHDC2, PITRM1, GLRX, BNIP3, PARP10, COL6A2, DDX19A, MMD, MAGED1, ARL2, SEPTIN11, CAVIN4, NIPSNAP3B, PPTC7, SLC27A4, AMPD2, ARID1A, GFM1, CIC, IFNGR2, ANXA4, FBLN5, MREG, VCAM1, HTR2A, MAVS, POU2F2, FBLN7, SLC25A45, RAB30, PRPF4, SPEN, MT1F, MAK16, CCL4, PSMD3, FGL1, CALCR, PRDX6, GCN1, GALNT1, RPSA2, ARID3B, UBQLN4, HSPA4, TIMP1, IRF2, NFATC3, KLHL23, SUPT5H, LARS1, COX8A, ST6GALNAC4, TXLNG, PRKCH, LRRC28, CHI3L2, SLC68A1, MIPOL1, ZYX, LRIG3, CDK12, TAFA4, MARK1, CD7, MUSK, RHOBTB3, PON2, TFAP4, ZNF580, ACVR1, ATXN7L1, OR5L1, YBX3, OR52A1, TRPA1, PUM1, PRDM1, TRPV2, FTL, TOR3A, SCD, ELAC2, PCDH17, NFX1, PFAS, IGF2R, PROSER2, ZNF609, RWDD4, EPSTI1, GPC4, SEC22A, PECAM1, LCP2, LARP4, GTPBP2, THAP4, SIAH3, REG4, HOMER1, HSPA9, SREBF1, FRMD4B, TKT, GZMH, COPA, BRPF1, ATP5MF, CCDC69, TCEANC, CSF1, THOP1, EIF4G1, ZDHHC15, OGFOD1, TFRC, TMEFF2, RBM8A, ATP6V0A2, RPS6KB1, PTCHD1, GSAP, PTPN6, PDPR, ATAD3B, GJB7, CISH, ANKEF1, PIP5K1C, G3BP1, RNF216, JPH4, SLA2, HSPH1, SESN3, NCOR2, AKR1C2, FGF12, PXT1, TUBB2A, FOXP1, LPCAT2, GMEB1, RAB13, IL2RB, IL12RB2, PDLIM4, S100B, DHTKD1, NANOS3, XPO5, PALM2AKAP2, FGF5, ALG3, CYTH4, SH3D19, TMEM97, PLEKHO2, PRTFDC1, RFLNB, ZAP70, SLC17A9, RSPH1, CALU, ITGA6, CCR8, SEMA5A, TNFRSF10A, IGF1, DDX49, AGFG2, POLM, B4GALT1, ZNF511, ABCF2, ZCCHC14, PIP4P2, KLHL8, HOOK1, LRRC2, GPC5, LAPTM5, TUBA3D, NSUN2, GZMB, GPX1, RIOK1, IFITM3, CCDC106, TGFBRAP1, TRMT1, MMAA, ASIC1, LRRC63, HYOU1, SULT1B1, SNAPC4, CPNE8, ADH1B, C9orf72, SELPLG, SLC35H1, ZBTB20, MON1A, ZNF444, NEK3, PRKCA, IL1R2, IL17RB, CAMK1, SLC25A42, TARBP1, CYTH3, APH1A, DAZAP1, NAA25, EMCN, METTL13, RCC1, CYSLTR1, DFFA, PPP3CA, CTLA4, SLC4A11, MON1B, SSBP2, OGDH, ELF5, CD79A, YPEL5, TGIF2, KATNB1, RNGTT, STMN2, SH3BP1, ARL4C, NDUFS1, EEIG2, TRIM28, EMG1, GSR, TRHDE, LDHB, HMGCLL1, RPUSD2, PYGB, STRN4, PINLYP, ULK3, IRAK3, RIN3, STAT6, RFWD3, RNF170, RPS10, DHX33, RNASEK, XIRP2, HNRNPA1L3, KBTBD8, DBN1, TACC1, PRR14, SH2D2A, TGFA, AEN, ZC3H11D, MAST3, ISG20L2, PRRG1, NT5DC2, WDR1, NFKBIE, CBX6, TNFRSF4, PTPN7, KANSL3, ZFP42, CD5, CSRP1, LYPD6, GRM1, MT1X, UBAC2, RARA, JHY, PIM1, ZNF599, COL9A1, GMIP, NPW, LIMD2, FOXO3, NPNT, APOBEC3F, EI24, FAM193A, BCL2A1, GCG, PLCL1, MTMR2, PNLIPRP3, POLR3G, ADAMTS5, TM9SF4, NUP210, C18orf63, UBE2G2, ZMYM3, SERPINB11, ZBTB7A, LPAR5, NRN1, RARG, ATP13A1, GPR137B, AKT1, FXR2, NOD2, ASB11, RANBP3, EEF1E1, SLC2A14, PM20D2, MGST2, IPO8, KMT2B, SPATA31D1, SEC14L1, MLEC, GSTA4, LRRC58, EIF3B

Column: NIHMS2090446-supplement-Supplementary_tables.xlsx-Table_S2-Unnamed_40
Genes (452): SIT1, LPL, TNFSF15, GADD45A, GALM, BCL2A1, ARHGAP26, TNFRSF10A, TUBB2A, SEL1L3, CLIC5, HIP1R, RABGAP1L, RARG, MAMLD1, SYT11, TRAF3IP3, SLFN11, TADA3, GLIPR2, PTPN7, CEP135, HLA-DQA1, IFITM1, NAMPT, SOCS2, SLC2A8, NFATC3, ADAM19, PMPCA, SLC9B2, KLRC2, HMSD, APOBEC3F, TMEM120A, TSPAN2, LYN, PGGHG, TUBA4A, HLA-DRB5, MCOLN2, PROSER2, CSRP1, RAB13, FLI1, IL15RA, IL9, PARP11, SP140L, LAPTM5, GABARAPL1, KANK3, UCP2, EPS8L2, PLPP1, ARL4C, KLHL25, CISD3, LRP12, CD101, RAB3GAP2, TNFSF14, MATK, FN1, MLF1, RAMP1, VCAM1, COL6A2, BLVRA, AFF2, PMAIP1, PTGIR, BAX, APOBEC3G, FOXP1, TMCC2, S100A10, RPP25, CA2, SDC4, TMEM39A, ROBO1, TNFSF10, CAMK1, DIXDC1, ADGRE5, PLEKHA1, ESYT1, BAZ2A, RDH10, THEM4, EEIG2, PHLDB2, SERPINB9, PRDM1, SACM1L, KLRC1, DST, SMOX, SLC7A1, AQP9, CRYZ, JADE2, IFNG, RUNX1, PKIA, MYO1G, NCF2, BTN2A2, ZNF470-DT, QSOX1, MAN1C1, SEMA4D, ACSL4, CD72, SCML1, MGST2, SFXN3, BMP2, ARID3B, COL6A1, NFKBIA, TSC22D3, ABI3, GPR35, LAX1, TESK1, TARS2, ARL3, GFOD1, TNFAIP3, DENND2D, SLFN12L, SUSD6, DGKZ, MTMR4, HLA-DQB1, IL22, ERO1B, HENMT1, MAL, TNFRSF1B, PMEPA1, CLIC4, DEF6, SOX4, TRIP10, FLOT2, LDLRAD4, RGS3, CCDC107, TCEANC, SMG6, ANKRD33B, TENT5C, ANKRD27, GZMB, NFE2L3, CTSW, PLEKHF1, STAT4, HSPA13, IL2RB, SEPTIN11, DUSP2, MYO1B, CXCR3, PPP2R5B, STX3, TM7SF3, IL6, LY75, JAML, PPP1R2, HNRNPLL, IL2, ADARB1, KLF10, CD52, CD58, TMEM107, NEDD9, LY6E, ACADVL, ENDOD1, ZBTB10, BCAT1, CD79A, STAT5A, PDE6G, ADCY3, KIF3B, GLMP, IRAK1, EEA1, CCND1, FCMR, MAML2, C3orf18, ELMO1, KIF5C, UBASH3A, NUDT4, IL1A, BCL2L11, FDXR, NKG7, ZC3H12D, PRRT3, TET3, PTGS2, YBX3, RNASEH2B, KRT7, PLXNC1, SYTL1, IL21R, IL18R1, RGS1, CSF1, MFGE8, C12orf75, PDLIM7, CAMK1D, PAK1, ABLIM1, SSTR3, SUOX, FASLG, CD96, TSPAN17, ARPC5L, EGR1, JPH4, ASAP1, DENND5A, UPRT, BATF3, TNFAIP2, PHF6, SOD2, ACVR1, CTH, STMN3, UPP1, SPIN4, WDFY2, PLAAT3, TNFSF4, TRIM8, SH3BGRL3, SEC31B, ACTA2, NFKB2, IL17F, NEK6, CLSTN3, MDFIC, MARCHF3, SLC10A3, ICAM1, RAB9A, CTSB, RNASET2, PTK2B, RNF166, IKZF3, CD38, TTYH3, CCL22, IL17A, PTPN6, SEC24D, FILIP1L, FOXP4, ARMH1, ETFB, PINLYP, EDARADD, QPCT, ZC3H12A, PHLDA3, PRKCH, CD28, AMPD3, ELL2, DMWD, PIM1, HLA-DRA, SIRPG, TBL1X, MARCKSL1, SYP, REV1, CCR7, CCDC50, RYK, STAMBPL1, DAPP1, PERP, MAPKBP1, USP32, MAD1L1, LCP2, ITK, ZBED2, ALOX5AP, RFK, PARVG, HLA-DRB1, CTSA, DDB2, TRIB2, AQP3, MPST, MREG, TRAT1, SSBP4, PTGER4, ENPP4, CASP7, SLC35F3, ABHD2, MOSPD3, IL5, HHLA2, CKAP4, ANXA6, BIN2, ADAP1, TIMP1, VSIR, ARID5B, ABAT, BASP1, CCR8, CHD9, CPT1A, DEPP1, AP5B1, SLC25A15, MAPK13, TNFRSF11A, INPP5D, CYP7B1, TBC1D10C, ZFP36L2, PDE4A, CHRNA6, TRIM24, TAGAP, LTB, NFKBIZ, MORC4, ITGAL, ECE1, IL21, LCK, COA1, SSBP2, NPTX1, G0S2, ADTRP, CSF2, CLCF1, CREB3L2, KLRD1, SAMD3, TMIGD2, CDKN1A, SMAD2, GMDS, LRCH1, CXCL13, BIN1, CARD19, SNX11, KCNG1, EBI3, ITGB7, ARHGEF3, KIAA1671, ADM, PTPRE, SH2D2A, TRAF1, C9orf72, GAREM2, WDR83, RIPK2, ARAP1, SLC12A6, ARNT, SGPP2, HEG1, CCRL2, GNA15, LHFPL6, SNX10, MOCS2, CD27, GCNT1, ARHGAP10, SAMD10, PNKD, C1orf21, REL, CCDC112, SLA2, GCNT4, NIPAL4, INSIG1, MAP3K8, SLCO3A1, NOTCH2, SLC6A6, CD59, ITGAE, PRKD3, GZMH, STK17A, CFLAR, STAT5B, IPCEF1, PLEKHG1, HAVCR2, FAM171A1, RAB21, CDK5, CYSLTR1, CKB, POLR3C, DENND4A, SHISA5, APOBEC3C, FHL3, CCL20, SPRED2, SNTB1, CD274, COPA, TRIM22, GPR63, ALCAM, NTRK2, PIK3IP1, YIPF6, MAPKAPK3, PLAGL1, IL3, IRAK3, TLE3

Column: NIHMS2090446-supplement-Supplementary_tables.xlsx-Table_S2-Unnamed_54
Genes (118): SOCS2, TC2N, SLC35F2, TSPAN33, PRF1, ANXA2, GALNT6, SREBF2, IKZF2, VOPP1, CHST2, P2RX4, KRT7, TNFRSF18, SECTM1, KANK3, SAMD3, BIN2, SQLE, CSPG5, VSIR, TMEM200A, HLA-DPB1, SOX4, TMEM63A, NFKB2, TNFRSF4, STRIP2, OGFRL1, BASP1, GLUL, SELPLG, TSC22D3, TSPAN32, SNTB1, ARHGAP10, HLA-DRB1, PTGER2, ABCB1, RELB, MYC, CXCL13, S100B, MEF2A, B4GALT5, MAD1L1, HLA-DQB1, TNFAIP3, ZC3H12A, DENND5A, SLC38A5, MYB, BIN1, P2RX5, ZC3H12D, TMED8, GK, ST8SIA1, CD82, CD83, STAT1, HLA-DRA, HLA-DRB5, RGS1, TOX2, RGS16, TIFA, RNF166, NDFIP2, EBI3, DUSP4, PDE4DIP, BIRC3, CLIC3, ATP1A1, WNT10A, SBK1, KLRG1, BCS1L, AKAP5, CD74, HVCN1, MAP1LC3A, TFRC, PDE6G, MGST2, HLA-DQA1, TASL, CLIC4, NFKBIA, LGALS9, IZUMO4, LTC4S, CBLL1, CD55, TSPAN2, CDH1, P2RY14, CHRNA6, FCGBP, ZG16B, TMBIM1, RASA3, ATG14, DPEP2, PTPN7, RIPOR2, SYTL2, STAP1, POU2F2, RPIA, SLC1A4, TAMALIN, CYSLTR1, PASK, NELL2, ABLIM1, SLCO4A1

Column: NIHMS2090446-supplement-Supplementary_tables.xlsx-Table_S2-Unnamed_82
Genes (1196): F11, GKAP1, DENND5A, OLFM2, GLIPR1L2, PLGRKT, PRF1, GABARAPL1, PTER, ABL1, DET1, ICE2, CDH9, KIF5C, COPA, KLHL23, ZC3H11D, FGF5, BZW2, IL2, RGS1, BATF, GRM1, PTGIS, PFAS, LAMP2, STX3, NSUN2, AP1AR, LYSMD2, PTPRG, HERC5, FAM222B, POFUT2, GABRB1, UPP1, MAGT1, SARS1, TIRAP, BCL2A1, FBLN5, DLAT, CISD3, RFX2, HYOU1, PYGO1, CHD3, IL15, PDIA4, BMP2, C3orf18, LRRC28, HLA-DRB5, ELP2, WDR64, SMARCA4, DNTTIP2, USO1, HES1, GPR137B, USP10, CAMK1D, YPEL5, IGSF3, DDX53, NPW, LTA, NEBL, PDGFA, MLC1, ADAMTS1, PMAIP1, CSRNP3, ROBO1, ACSL4, CWC22, KCTD13, PTGER4, MTHFD2, CAVIN3, MAPKAPK2, TNIP1, KLHL20, SULT1B1, RERE, DACT3, ATP6AP2, EPS15, TET3, PGD, AGPAT3, OGFOD1, SLC26A3, NAALAD2, SEL1L, TRMT1, DNAJB5, ZNFX1, POLR3G, SHKBP1, LRRC41, GMPPA, MUSK, RABGGTA, PIWIL4, LMO3, SWAP70, IL6, SLC20A1, ARHGAP18, NRN1, SEMA5A, SDC2, CD38, DICER1, SYNGR3, CALHM5, CCDC6, ADTRP, IBTK, TRIM24, STK17A, CNOT12, CAMK1, MYB, MAX, GRM5, ASXL1, LMO4, SMOX, SLIT2, JPH4, EIF3B, CD74, STRN4, MORN3, UGDH, PLEKHA1, NCF2, LIPC, BAG3, MTMR4, HPGD, SIRPG, IL21R, PIGA, CD200, CNTN6, SYVN1, RAB21, KRT7, FZR1, RBBP9, TAPT1, EXOC5, SIAH3, STAT5B, HDHD5, RAB3GAP2, ERICH6B, RTL4, PIK3R5, SERPINH1, ASB11, EZR, VASP, SLC17A5, MAP9, ADGRE5, NDNF, ANKLE2, PAK1IP1, CLN3, FRA10AC1, RNF157, SH2D3C, FZD4, PPRC1, YKT6, DIXDC1, SLFN11, NAA25, OR8A1, NDST4, HAVCR2, U2SURP, NEMP1, TIMP1, FHOD1, AKR1C2, SMAD7, PRCC, PPP1R17, FAM171A1, SIN3B, NR4A1, SND1, POLR3D, TRAF1, VKORC1L1, GPR132, SUN1, MGST2, PRKAR1A, PRRT3, THRA, PCDH10, RAB12, MRLN, TMEM120A, MPP7, SLC50A1, ZBTB17, GCA, TNIP2, DVL2, TOX, PKNOX1, CTSW, PDIA3, PCDH9, NUP93, FAM89A, FOXP4, SIT1, PLXNA1, ABCA10, ARL3, TPD52, PRKCD, NOD2, DNAJB9, PSPH, HLA-DPA1, FCMR, BCL2L1, BIN2, EMILIN2, G3BP1, TGFBRAP1, TMEM64, ATAD3C, GABRB2, S100B, TMEM87B, BCO2, BTN2A2, HEG1, B4GALT5, IFNAR1, MAP2, ECE1, CAMSAP1, CKB, ELK1, CTH, TNFAIP3, CUL4B, CKAP4, PNKD, RGS5, TTC23L, SAV1, NOTCH2, SNAPC4, PLD6, LHFPL6, LPL, NME5, CYLC2, TCEA1, SREBF1, SMAP2, ABI3, RPAP3, SV2B, RBM15, ANXA10, WDR75, NPNT, SMG5, ERP44, IL1A, IGSF11, COMMD1, RSU1, PRRG3, COL11A1, UNC119, RBM46, JHY, TFG, N4BP2L1, CMYA5, GGA2, UGT2A1, OR52A5, ZBTB20, MPST, LMX1A, GCNT1, TBX18, DUSP2, DENND4A, EGF, ZNF683, OR10Z1, JAK2, TMEM43, KLF6, MARCKSL1, COL6A2, FXR2, RIOK1, CPT1A, SLC30A5, GFPT1, ZHX2, DCP1A, SOAT2, LRP1B, FGA, ST8SIA1, ATL3, ZFTA, PPP2R5B, ZC3H12D, AMFR, BIRC2, OTOP1, MAP7, NFATC1, ABHD17B, TNFSF8, GNGT2, RASAL2, SEMA3B, PHF6, ANXA7, PCDH15, ARCN1, CC2D2A, DDB1, CTNNB1, KLHL8, STK40, PERP, GZMH, ENPP3, MED25, HAUS3, PLAC9, UAP1, WBP2, CTNNA1, TICAM1, ADAM19, SCRG1, HIPK2, BTBD8, GTPBP4, ZNF774, SRPK1, WNK3, VDAC1, NPTX1, OR7C1, TMEM232, GALR1, TTI1, EPRS1, GAS2L3, DTNB, ECD, PIM3, YBX3, SLC35F2, ANKRD30BL, PSAT1, ACVR1, AGMAT, GRK7, APLP2, RSPH1, STX4, ANKRD33B, NFE2L3, USP12, SLC5A5, STK32C, MDFIC, GCDH, PRR14L, TCOF1, SUGT1, ANK3, TRIP10, BNIP3L, RUVBL2, STAT6, CAVIN4, SLC1A4, SLC5A6, ARSB, SPIB, CHRM2, KDM1A, SAMD1, NFKBIZ, RNGTT, COL6A1, STT3A, ASAP1, KPNA6, ANKRD27, MAP3K11, NELL2, PRPF4, IL17F, MTHFD1L, ABCA12, BATF3, HLA-DRA, SDC4, SLC12A6, SZRD1, SAFB, PECR, PRRG1, RTKN2, IMPA1, PEX5, GRAMD1A, COLEC10, ACSL1, BAZ2A, NR5A2, PABIR3, TINAG, HERPUD1, AMER2, CGAS, TUBE1, DHX30, CSF1, CHI3L2, SDE2, IL4I1, GTF3C4, WARS1, EBF2, GPR183, SNX11, IL13, LPAR4, OLFM3, GPC5, IL31, POGK, CELF5, GALNT7, VSIG1, TAFA4, SEC31A, SLC4A4, SAMD4B, MKRN1, CD82, PIAS4, WDFY2, GEMIN4, SHPRH, TRIM44, MME, CD274, CNTD1, MEOX1, ANXA6, GYS1, PIM2, SCML1, PTK2B, CTNNAL1, SNTB1, BAZ2B, POP1, PFKP, SLC66A2, VEZT, PNLIPRP3, RASSF5, NIPA1, SLC30A4, MACO1, CSDE1, POGLUT1, MZB1, DMRT2, IL15RA, AGPS, ARHGEF2, CAP1, PFKL, POR, MYCBP2, MAPK13, UBE2O, THRAP3, REL, ATP1A1, DMWD, PSD, GINM1, TBL1X, STAU2, CARMIL1, TMEM169, PLXNC1, UBR4, STAT5A, NRIP1, PPTC7, SFI1, IL23A, RRAGD, TBC1D4, SPINT2, ACTBL2, FGF7, OR52A1, CFLAR, SLC7A1, PSMD1, ENTREP1, PROSER2, SIRT2, SYT14, PLAGL1, SLC2A14, CD58, INSIG1, KLRC1, HMGA2, ARF4, FNDC4, SMC3, CYSLTR2, LIX1, SEC23B, AKAP1, CXCR3, AMY2B, LY75, PARP1, CDH18, C1orf162, NUP160, PPP4R3B, SUPT6H, RPS6KB1, ZNRF1, JADE2, PTGS2, RTL8C, NMUR2, GLB1, HK2, TSPAN33, SEPTIN11, TM9SF4, RAB8B, TMEM154, HPCAL1, RDH11, OLFML3, TTLL12, GALM, GSPT1, PDE4A, CCDC106, C3AR1, PTPN11, BCKDK, LRMDA, SERPINB9, VCP, DHCR7, BIN1, HHLA1, MPP1, LIN28B, ERVFRD-1, CLCF1, TRAT1, SCAI, MFSD2A, ARHGAP42, STAT3, TMBIM6, SLC35F3, UBE2E2, ALDH18A1, CD101, FIBIN, OR56B2, NACC1, PRDM1, CA2, EEA1, CATIP, ADIPOR1, GOLGA5, SYNE1, SRPRA, CREB3L2, RCN1, WDR3, RAB40B, CA13, COG6, ERVMER34-1, HLA-DQA1, ZSCAN4, MAPRE1, MAML2, TIMD4, WBP11, RRP1B, TAF4B, EYS, IFNGR1, TXK, NAT10, CA5B, LYST, CD6, PIM1, SLC36A4, LRRC2, SLC39A6, ZFR, USP11, RAMP1, SLC38A11, COA1, PHLDB2, APOBEC3C, SGF29, COPG1, SLC9B2, AK5, SACM1L, SLC44A3, ARID5B, STOM, ANXA4, MYH15, ABLIM1, EMCN, PNPT1, MAP4, CYB5R3, ZFP1, ADAMDEC1, STAT1, PTPN12, AGO1, SORL1, OASL, HHLA2, NFKB1, CD52, LARS1, PSME3, GAREM2, GNG4, PHACTR4, TAGLN2, ZNF526, PIK3CB, ANKEF1, TRIB2, DDB2, CXCL13, UBAP2L, TMT1A, TLR6, AP1M1, SPATA31D1, TMEM263, LRIG3, ANAPC5, NCOA1, MLF1, PTGIR, PAWR, CHPF, ARGFX, HVCN1, TMEM39A, KDM4B, ITGAE, SOCS2, ZBED2, NINJ1, PPAT, PAQR5, CLIC5, RAB9A, OR10H5, VOPP1, CARM1, SNCA, GPR82, CNN3, SENP3, WDR47, A1CF, GFM1, DHX34, TXLNG, MAL, ICAM1, SLC51A, APP, ALCAM, TP63, LRRC63, PTPRE, IFNG, EREG, POU6F2, FSCN1, JUNB, TBC1D10C, GADD45A, RFFL, ASB9, KCNN4, AARS1, STAT4, CC2D1B, VPS4B, ANTXR2, GNG8, RAI2, FPR2, SEL1L3, CPXM1, BACH1, TM4SF20, CSNK1D, TRPC3, PLEKHA5, EXTL2, MPZL1, KIF3B, NCK2, FICD, TMED8, RPS6KA1, SLITRK4, NUS1, SRGN, PHACTR2, ADAMTS5, MB, CDC42BPG, NLRC5, ODF2, RFTN1, GPR35, NEIL2, RNF115, TRAF4, S100A10, CAND1, SGPP2, PCDHB11, NTRK2, MAP2K1, SNAPC3, SNX29, TPK1, CALCR, GNA15, LMNA, ZNF281, DCAF1, C4orf46, SYP, CCDC50, NIPAL4, DHRS3, LTN1, TENT5C, YIPF6, UBA1, NFATC3, RAB31, MAP3K8, AQP4, TSPAN2, WDR12, TSPAN32, CCDC117, CASP12, GMPPB, GLIPR2, PAM, PJVK, NUDT4, HSPA13, LPCAT2, DYTN, PIP5K1A, FGF12, INPP4B, TCP11L2, SLC6A6, CYP4A11, ACVR1C, KBTBD6, RDH12, MCOLN2, GRWD1, HYAL2, ZEB1, LRRK2, SMARCA1, NLRP6, MAK16, LCOR, SLC27A4, TFRC, ITK, IPCEF1, SMU1, PCDHA4, KLRC2, SLC43A3, CSF2, PNPLA8, IL18R1, CHMP4B, TTC3, MAP1S, CHD9, MYEF2, RYK, CANX, SLFN14, PECAM1, FASLG, PRKCA, SMC5, IL5, LOC124903233, TMED9, OR51I2, TNFRSF4, DENND2D, TRIB1, COL1A2, CCSER2, NPTN, SQLE, RTL3, TRIB3, NUCB2, BMS1, PAPSS1, MREG, HMGB3, POLRMT, CDS1, EFL1, IRGQ, GPRIN2, ELAC2, VSIR, PDCD4, PLEKHA3, AKR1C3, HYAL4, NOM1, LAPTM4B, IL3, TSPAN17, TUBB2A, LACTB, CD44, BCL6, SLC26A5, GPATCH8, CBLN2, SOX4, RFX5, BICDL2, LMO7, NFKBID, SNAPC1, KLRD1, OR2AT4, SYTL2, ELOA, RHOQ, ABTB2, NFKBIE, PUM3, ELMO1, EBI3, GRK3, TAF1A, FTSJ3, POLR3C, ARHGAP10, XPO5, ARHGEF7, CD5, CYBC1, VWDE, PLAGL2, SLC7A14, TMEM127, CEACAM1, PPP2R1A, SH3D19, LAX1, SUCO, RPS6KA5, FKBP14, BSG, OR2M3, NEDD9, STT3B, TMEM268, ZNF527, EIF4G1, SINHCAF, MAGED1, CPSF4, THOP1, ALOX5AP, SNCAIP, ABCB4, ARMH1, ACTA2, RRH, TBX21, CXCL10, VPS37C, MYC, OR4K2, NEGR1, MGA, REV1, SGPL1, DCAF17, SLC75A1, ACSM1, CPHXL2, SYT11, ARMC6, PIK3CD, PCLO, KIAA1671, IPO5, PITRM1, AUTS2, DYNC1LI1, RNF217, MARCHF7, BYSL, MS4A2, CEP135, NAA16, DNPEP, RAB29, SEC61A1, HMSD, CORIN, TUBA3D, PRDX6, ANO6, RLF, ZC3H12A, CCR7, G0S2, PLIN3, CAMTA2, KCNMB4, PJA2, ANO5, SYNGR2, GTF3C1, PRKD3, PRRC1, NOL4L, COL24A1, GSAP, UTP25, ABCA5, SPATA6L, SREBF2, TBL3, NAMPT, FAP, ERN1, LIMS2, APOBEC3G, GMCL1, FNBP1, TRMT5, S1PR1, EOLA2, GEMIN5, ARID3B, MORC4, FBXO32, TCF12, TDRD1, ARHGAP25, CCL20, GOLGA2, CHMP7, EDARADD, TNFSF4, TRMT11, ZMIZ1, CD79A, BOP1, NFX1, MCUR1, NUP98, ZPLD1, OR5A2, TMX1, DUSP22, APOBEC3F, CYP1A1, PLPPR4, ZNF704, NPLOC4, NQO1, IARS1, PDE4B, ULK3, TNFRSF10A, HNRNPLL, MYO1B, CERS6, RYBP, NFKBIA, HLA-DQB1, DLGAP4, VAX1, GCNT4, MLF2, CLIC4, WDFY3, NDFIP1, BUB3, SEH1L, ACLY, PGM3, HMGXB3, ELL2, TAF1B, OTOGL, CLSTN3, RPSA2, CCL22, TGFB2, CHD7, IMPDH1, POU2F2, CLEC2D, AKAP5, LITAF, CES4A, TMEM214, RDH10, RNF4, SEC24D, CNGB3, MYH1, EFHB, RHOG, MAPK6, NCOR2, SIAH2, SQOR, SELENOM, DOCK9, CEP112, MARS1, DUSP3, VCAM1, IL20RA, SIK3, NFKB2, HLA-DRB1, DACH2, PXK, SSR1, CASC3, BASP1, CORO2A, PELI2, DNAJC10, MARCHF3, SRRT, FGL2, OXSR1, GPR101, EVL, NMD3, LDLRAD4, OR8G5, BRS3, GPR158, PITPNM2, SLC6A4, PRKG2, PUM1, OR5AS1, FAF2, MBD3, C12orf75, CYB5A, RIMS2, KLHL25, CCR8, PCDH7, TUBA4A, KIT, IFITM1, CCND1, HACD2, HMGCLL1, CYSTM1, AEBP1, GPR34, BST2, PTGR1, SYT16, PCDH17, OR4D11, MYBBP1A, C19orf12, IFT57, PON1, CS, FAM219A, XIRP1, DAB2, HS6ST1, MAP3K7CL, CAPN12, MEIS2, SNTG1, CCDC39, KCNG1, C21orf91, ENPP4, IMMP1L, CASP7, BLVRA, FCER1G, BCAT1, MAPKBP1, NUDT6, CFAP69, CNR2, HFE, CD83, SAMD3, CALU, HSPH1, IFIH1, IFITM3, MAP3K7, DBN1, MYO1G, ABAT, MACROD2, XIRP2, E2F1, ZNF530, NUP188, GADL1, FOXP1, F2RL2, GRINA, DUSP16

Column: NIHMS2090446-supplement-Supplementary_tables.xlsx-Table_S2-Unnamed_96
Genes (240): BIRC3, PASK, CLMB, FCGBP, STARD10, TMEM200A, TPP2, RNF19B, LTA4H, ELL2, THRA, TTYH3, IL32, LDLRAP1, C11orf21, CCR8, ATOX1, ITGA4, LGALS3, SBK1, GADD45G, SREBF2, SEMA7A, GALNT3, NDFIP2, IL4I1, TESC, MARCHF3, TMEM120A, LTC4S, AKAP5, ABCB1, ATP10D, SPINT2, TMED8, HLA-DPB1, GOLGA7B, ABLIM1, HK1, GLUL, CSPG5, ZNF469, IFNG, S100B, CD55, MYC, KLRB1, S100A10, P2RX4, TNFSF9, LIMS1, PHLDA1, THEMIS2, SECTM1, CSGALNACT1, PRMT2, MYL6B, E2F1, SYPL1, AQP3, TMEM63A, NPDC1, SOX4, RGS16, TNIP1, MGST2, EBI3, DGKD, RNASEK, DUSP10, GNA15, PTPN6, TMEM64, TRAF3, DOCK9, CTSW, TNIK, STAT1, TTC7A, SQLE, HLA-DQA1, GZMB, GCA, TBXA2R, FGFBP2, IKZF4, ALDOC, SLCO4A1, TSPAN32, RGS1, EIF3E, CLIC4, TMBIM1, TFRC, SGK1, SLC1A4, GRK5, COL6A1, SULT1B1, GNG8, KDSR, BLVRA, NT5E, RPIA, TEX10, CDH1, TRIB2, ANKH, HLA-DQB1, TANK, CXCL13, GGT7, EFHD2, H1-0, TRAF4, ZC3H12D, PHYH, ZC3H12A, NFKB2, IGSF9B, TIMP1, FBXO34, FOSL2, PXN, MAP1LC3A, STRIP2, SYNGR3, BASP1, MMP9, HLA-DRB5, MYB, AGMAT, COL6A2, ARHGAP10, DHCR24, UNC119, PDE4DIP, VASH1, INF2, SLCO3A1, P2RY14, PRKCB, EGR2, SLAMF7, LITAF, TSPAN4, PITPNM2, STAP1, SLC35F2, VOPP1, DUSP4, WNT5B, RASA3, THEM4, GK, CD248, KANK3, FAM241B, ATP8B2, PDLIM1, PTPN7, LGALS9, ZNF276, GPR155, SMIM24, CBLL1, RELB, MAD1L1, AKR1C3, PDE6G, POU2F2, HLA-DRB1, CPT1A, SAMHD1, MEF2A, TCTN3, TSC22D3, AGTPBP1, CD74, TNFRSF18, FYTTD1, CCDC141, SAMD3, CHRNA6, CD28, TRIM14, SNTB1, VIPR1, SELL, KRT7, PTGIR, WNT10A, ADPRH, SERPINF1, TAF9B, FCMR, KLF7, ITGA5, IZUMO4, TC2N, RNF207, IKZF2, RBPJ, CSF2, KLF2, CASP8AP2, P2RX5, PTGER2, ITGA6, HLA-DRA, CDC42EP3, TSPAN2, TNFRSF4, TNFAIP3, PLCL2, SUOX, BIN2, NFE2L3, SMAD2, TXK, TRIP10, RIPOR2, YIPF5, TAMALIN, TASL, NDFIP1, ENTPD1, TIFA, LIMS2, FCER1G, CD82, VSIG1, BIN1, NFKBIA, VSIR, CDKN1A, GLIPR2, CCDC28B, LAG3, PLP2

Column: NIHMS2090446-supplement-Data_file_S1.xlsx-Fig_S12-Unnamed_0
Genes (20): CCR4, NFKBIA, CXCL13, STAT5A, IL5, IL6, IL2RG, SERPINB9, SOX4, HAVCR2, NFKB1, STAT5B, IL2RA, IL2, IL2RB, CCL22, CXCR3, IFNG, BIRC3, GZMB
